Source: Rummagene, which extracts columns of genes from supplementary tables. Genes are given as human symbols even where the study used another organism, and not in the table's order.

Genes (117): CDH15, PRRT4, SORBS1, IL5, LAMA1, VGLL4, KLK15, RTF2, SIGLEC15, PSTPIP2, PYGO1, ASPDH, SYT3, KLK5, CCT4, LEAP2, EGLN1, IL4, RPL13, FAM89A, BMPR1B, EXOC8, UAP1, UNC5C, KLK4, CSF2, KLK6, C1orf226, PIGB, GNPAT, FAM161A, ACSF3, MUSK, FAM209A, SH2D1B, UQCRQ, PDLIM1, LPAR1, TUBA8, SVEP1, TFAP2C, FBXL17, GDF9, CASS4, LEP, SPRTN, SPATA46, CCNI2, P4HA2, PEX26, KCND2, KLK9, ARHGAP28, CRPPA, MICAL3, CCPG1, KLK1, ANKRD11, ZNF778, SHROOM1, SEPTIN8, RAB27A, KIF3A, PTPRU, ACP4, SLC14A1, DNAAF4, KLK3, CLEC11A, RBM28, TMEM200B, SLC22A31, SND1, COMMD1, SPG7, SLC14A2, SLC22A5, AFF4, CYP2C9, KLK7, SRSF4, TIMP4, EPG5, PIERCE2, KLK8, RAD50, TRIM67, RSL24D1, CYP2C19, KLK2, FAM209B, NOS1AP, CYP2C8, IMPDH1, EPB41, ACSM6, IL13, USP18, MECR, IL3, JOSD2, SOWAHA, GPR32, SHANK1, SYN2, FER, LRRC4B, GCNT7, SLC22A4, IRF1, C19orf81, LRRTM4, LRRC4, UHMK1, FSAF1, PDLIM4, TAMM41
Column: pone.0233728.s005.xlsx-S5-Unnamed_4; pone.0233728.s005.xlsx-S5-Unnamed_7
Caption: Nearby genes of the associated SNPs.Lead SNPs are marked green in column A.(XLSX)  Click here for additional data file

Genes (117): HELLS, PHACTR4, PTPRU, CFAP126, BMPR1B, CTU2, TUBA8, ATP5F1A, P4HA2, ARHGAP28, SPG7, IPCEF1, RAD50, KLK4, FPR1, EPB41, SANBR, TXNDC8, RPL13, CDK10, CYP2C8, GNPAT, IL5, PDLIM1, TTC9, GNG10, TPBG, SLC22A5, FAM89A, KRT34, MIMS2, TSNAX, PDLIM4, SND1, HMOX2, FCGR3A, SPRTN, FER, PTPN13, CRPPA, TXN, LYRM7, RAPGEF6, HINT1, FSAF1, ARV1, VPS9D1, MC1R, ESS2, MECR, NKG7, SLC22A4, CDC42SE2, ZNF654, SCP2D1, CALU, HSPA4, CYP2C19, SYT3, EGLN1, TAMM41, ACSM6, RCC1, DRD3, DBNDD1, USP18, DISC1, EPG5, SELL, AGRP, FCGR3B, C1orf226, MEIKIN, TBC1D17, PTH2R, SHROOM1, SUPT4H1, PALM2AKAP2, PSTPIP2, ZNF276, RBM28, FCGR2A, SLC14A1, SPATA33, RAE1, FAM161A, TREH, FNIP1, FBXL17, GCNT7, IRF1, DEMA1, CYBA, NOC3L, PIGB, BORCS5, SPATA2L, PDXDC1, SLC22A31, ATP5IF1, ECPAS, PJA2, DEF8, AP2A1, ACSL6, SIGLEC15, FAM209A, HAUS1, SRSF4, HSPA6, UQCRQ, ABCC1, CBFA2T3, LPAR1, EXOC8, USP34, AFF4
Column: pone.0233728.s006.xlsx-S6-Unnamed_7
Caption: eQTL lookup of the associated SNPs.Lead SNPs are marked green in column A.(XLSX)  Click here for additional data file

Genes (31): FNIP1, HINT1, SEPTIN8, ACSL6, GDF9, IL3, LYRM7, AFF4, RAPGEF6, PTH2R, IL5, KIF3A, SHROOM1, MEIKIN, AGRP, SLC22A4, KRT34, IL4, RAD50, CDC42SE2, IRF1, PDLIM4, CSF2, CCNI2, SOWAHA, IL13, LEAP2, UQCRQ, P4HA2, SLC22A5, HSPA4
Column: pone.0233728.s011.xlsx-S11-Unnamed_1
Caption: eQTLs for IL5 probably due to a low expression except for testicular tissue (see **S11 Table**)  Gene expression results.Associations of all analyzed probes are shown.(XLSX)  Click here for additional data file

Genes (8): PTPN13, PDXDC1, IPCEF1, SELL, HINT1, TPBG, ATP5IF1, DRD3
Column: pone.0233728.s004.xlsx-S4-Unnamed_9
Caption: in kb is given. For statistics of the other CPBs and full annotation, see **S4**  Summary statistics of the nine suggestive significant loci of GWAS (adjusted for sex and age).Lead SNPs are marked green in column A. Suggestive significant associations are marked red in column M (p<3.33x10e-7). Results for all CPBs are given at the end.(XLSX)  Click here for additional data file

Paper: PMC7259763
